Paper: PMC12829198
Gene lists read by software from the paper's tables and supplementary files (Rummagene). Names were converted to human gene symbols, whatever the organism studied; row order is not kept.

Column: 12989_2026_658_MOESM1_ESM.docx-2-Gene
Genes (9): MUC5AC, LCN2, SLC7A11, TXNRD1, HMOX1, FN1, TGFB3, CXCL1, HPRT1
